Paper: PMC8656035 (part 1 of 2)
Gene lists read by software from the paper's tables and supplementary files (Rummagene). Names were converted to human gene symbols, whatever the organism studied; row order is not kept.

Column: 40001_2021_613_MOESM2_ESM.docx-0-SDC3
Caption: identified SNP and Indel to investigate their genomic locations and variation information (Additional file **2**)  Additional file 2: Table S2. Raw molecular data
Genes (47): LPAR3, DNAI3, MACF1, ADGRB2, SLC5A9, L1TD1, COL16A1, CYP4B1, LRRC8D, PALMD, CLCA2, NRDC, GJB5, BEND5, CC2D1B, INPP5B, EXO5, ARHGAP29, PRKAA2, COL8A2, COL11A1, LRRC39, RBMXL1, SCP2, YIPF1, UTP11, C8B, ZMYM6, BCAR3, MED8, CDCP2, PATJ, PDE4B, THRAP3, DPYD, PUM1, NASP, GBP5, KANK4, FUBP1, CYP4A11, ODF2L, KPNA6, CFAP144, CTPS1, C1orf52, CLCA4

Column: 40001_2021_613_MOESM2_ESM.docx-1-HENMT1
Caption: identified SNP and Indel to investigate their genomic locations and variation information (Additional file **2**)  Additional file 2: Table S2. Raw molecular data
Genes (41): ARHGEF11, LINGO4, CTTNBP2NL, GPATCH4, ADAM30, KHDC4, PROK1, UBAP2L, ANP32E, PLEKHO1, LCE4A, ANKRD35, KCNN3, RUSC1, NOTCH2, POGZ, CGN, S100A2, OVGP1, SPRR3, PRCC, PHTF1, WDR47, IQGAP3, ZNF687, HRNR, LCE1B, PDZK1, CCT3, SLC27A3, MYBPHL, SHE, NAXE, SMG5, MEX3A, PDE4DIP, ENTREP3, NPR1, HSD3B2, LAMTOR5, PSMD4

Column: 40001_2021_613_MOESM2_ESM.docx-2-ARHGEF11
Caption: identified SNP and Indel to investigate their genomic locations and variation information (Additional file **2**)  Additional file 2: Table S2. Raw molecular data
Genes (42): DYRK3, HMCN1, MROH9, TNR, FCRL6, NUAK2, F5, HSPA6, PAPPA2, PTGS2, PIK3C2B, AXDND1, SMG7, RGSL1, SLAMF6, UAP1, ARHGEF11, CEP350, PTPRC, ASPM, PYHIN1, NIT1, QSOX1, CR1, ATP2B4, KCNT2, BLZF1, METTL13, CR1L, UFC1, CRB1, CACNA1E, CD46, RXRG, TNFSF4, LMX1A, FCRL4, PRG4, FMO1, ZNF281, MYOC, TNNT2

Column: 40001_2021_613_MOESM2_ESM.docx-3-SLC30A1
Caption: identified SNP and Indel to investigate their genomic locations and variation information (Additional file **2**)  Additional file 2: Table S2. Raw molecular data
Genes (46): MAPRE3, TLR5, USH2A, SLC5A6, SUSD4, SLC30A3, CAPN14, FLVCR1, PCARE, TMEM214, XDH, ITSN2, DRC1, TAF1A, CEP170, APOB, HEATR1, HHIPL2, ACTN2, RPS6KC1, GEN1, LYPD8, RGS7, PTPN14, PCNX2, TBCE, DISP1, CENPF, SPDYA, PLB1, DNAH14, CAD, LYPLAL1, CAPN2, OBSCN, WDR64, RHOU, OR14A16, CAPN13, EMILIN1, PREB, PXDN, PUM2, GREB1, SLC4A1AP, MTR

Column: 40001_2021_613_MOESM2_ESM.docx-4-RASGRP3
Caption: identified SNP and Indel to investigate their genomic locations and variation information (Additional file **2**)  Additional file 2: Table S2. Raw molecular data
Genes (51): USP39, HTRA2, C2orf78, MSH6, DYSF, MGAT4A, C2orf81, HEATR5B, CCT4, THADA, CCDC142, MAP4K4, ALMS1, INPP4A, HAAO, ZC3H6, FAM178B, WBP1, EML6, RETSAT, MXD1, PSD4, SLC8A1, ZNF2, AAK1, RGPD3, SLC4A5, EIF5B, MRPL53, NRXN1, IL36B, PROKR1, PRADC1, ANTXR1, REV1, FBXO11, SOCS5, PROM2, TSLIG3A, BUB1, PCYOX1, TXNDC9, EXOC6B, GPR45, ANKRD36, FOXD4L1, VWA3B, APLF, WDPCP, CAPG, RNF149

Column: 40001_2021_613_MOESM2_ESM.docx-5-TMEM37
Caption: identified SNP and Indel to investigate their genomic locations and variation information (Additional file **2**)  Additional file 2: Table S2. Raw molecular data
Genes (35): RAB3GAP1, CCDC148, MTX2, CNTNAP5, TMEM37, ASNSD1, TTN, KIF5C, ITPRID2, NOSTRIN, SCN2A, ZRANB3, NEB, ZNF804A, SMPD4, FMNL2, POTEF, ITGA4, SP3, FIGN, ACVR1, RAPGEF4, XIRP2, EPB41L5, RIF1, TFCP2L1, WDR33, SCN7A, FAM171B, LRP1B, NR4A2, LRP2, FSIP2, CD302, SCN9A

Column: 40001_2021_613_MOESM2_ESM.docx-6-SGOL2
Caption: identified SNP and Indel to investigate their genomic locations and variation information (Additional file **2**)  Additional file 2: Table S2. Raw molecular data
Genes (44): GIGYF2, ZNF142, SLC23A3, PSMD1, SPEG, PAX3, PER2, KLF7, DGKD, BRPF1, CYP27A1, COL4A3, EEF1B2, NUCLEOLIN, STK16, EPHA4, STK25, CCNYL1, PLCD4, PIKFYVE, ITPR1, AGAP1, IRS1, CIDEC, ARMC9, NGEF, KIF1A, SAG, GPR55, FARSB, WDFY1, PRKAG3, TNS1, ABI2, USP40, STK11IP, PARD3B, SPHKAP, IHH, UNC80, KCNE4, MAP2, CFLAR, SSUH2

Column: 40001_2021_613_MOESM2_ESM.docx-7-FANCD2
Caption: identified SNP and Indel to investigate their genomic locations and variation information (Additional file **2**)  Additional file 2: Table S2. Raw molecular data
Genes (48): PLCD1, CCR8, PRKCD, ARIH2, RFTN1, RBM15B, RPL29, NR2C2, TCAIM, ANKRD28, DALRD3, KCNH8, MAP4, KIAA1143, RASSF1, IRAK2, BSN, SATB1, GADL1, LARS2, NPRL2, NME6, TRAK1, NKTR, TSEN2, KAT2B, KLHDC8B, GOLGA4, ATP2B2, METTL6, IHO1, STAB1, XCR1, ZNF660, FYCO1, DNAH1, IP6K1, SLC6A20, ALS2CL, RBM5, TATDN2, OSBPL10, CCR9, RPL14, ZNF35, ITGA9, HYAL3, UBA7

Column: 40001_2021_613_MOESM2_ESM.docx-8-TKT
Caption: identified SNP and Indel to investigate their genomic locations and variation information (Additional file **2**)  Additional file 2: Table S2. Raw molecular data
Genes (46): CHMP2B, KPNA1, IL17RD, HEG1, EPHA3, FEZF2, USF3, PSMD6, MBD4, CACNA1D, CLSTN2, TOPBP1, HCLS1, SEC61A1, LRTM1, AMOTL2, CFAP91, RPN1, ADAMTS9, ERICH6, VGLL3, MSL2, ROBO2, ABI3BP, GOLGB1, RETNLB, GPR156, ACAD11, XRN1, CCDC14, CCDC66, RABL3, RNF13, CFAP20DC, PFN2, MYLK, CCDC191, CBLB, CFAP92, ZNF148, PARP14, GYG1, CRYBG3, OR5H2, MUC13, U2SURP

Column: 40001_2021_613_MOESM2_ESM.docx-9-FAM194A
Caption: identified SNP and Indel to investigate their genomic locations and variation information (Additional file **2**)  Additional file 2: Table S2. Raw molecular data
Genes (52): IQCJ, RGS12, WDR53, ALG3, TMEM33, PDS5A, SLITRK3, MLF1, LMLN, EHHADH, SLC34A2, P2RY12, NRROS, TBC1D1, PEX5L, CLNK, CLCN2, BEND4, TNFSF10, NOP14, FAM114A1, MUC4, IGF2BP2, FRYL, PLCH1, TNIK, CLRN2, ST6GAL1, ARAP2, TMEM44, KNG1, ABLIM2, GAK, MED12L, PGM2, APBB2, SENP5, ZCCHC4, NSD2, SLC2A9, RBM47, KIAA0232, UVSSA, TXK, POLN, ZNF518B, GPR87, TNK2, PPP2R2C, XXYLT1, MECOM, NSUN7

Column: 40001_2021_613_MOESM2_ESM.docx-10-KIT
Caption: identified SNP and Indel to investigate their genomic locations and variation information (Additional file **2**)  Additional file 2: Table S2. Raw molecular data
Genes (45): ADGRL3, PLK4, SLC25A31, EGF, NOA1, AP1AR, KDR, G3BP2, HSPA4L, AFG2A, IL15, CENPC, MAML3, RAP1GDS1, BMP2K, FRAS1, BBS12, CFI, FGF5, QRFPR, JADE1, CXCL1, DSPP, COL25A1, PDLIM5, ARSJ, CCSER1, MMRN1, NUP54, PARM1, C4orf17, AASDH, FAT4, PKD2, SOWAHB, HELQ, PTPN13, CRACD, INTU, WDFY3, ZGRF1, PITX2, UGT2B15, NDNF, FREM3

Column: 40001_2021_613_MOESM2_ESM.docx-11-ZNF827
Caption: identified SNP and Indel to investigate their genomic locations and variation information (Additional file **2**)  Additional file 2: Table S2. Raw molecular data
Genes (45): TENM3, WDR70, CFAP96, ICE1, FRG1, BHMT2, CPLANE1, PRIMPOL, JMY, POU4F2, IL31RA, SDHA, ARSB, DDX60, RETREG1, WDR17, RAI14, SETD9, FBXW7, CMYA5, GALNT7, C4orf46, FSTL5, MYO10, CDK7, LRBA, HEXB, ANKRD31, PRSS48, SNX18, VCAN, EGFLAM, SPEF2, ARHGAP10, SH3D19, CDH6, EMB, TRIO, TMEM267, AP3B1, ZNF366, PRMT9, C5orf22, MAST4, SORBS2

Column: 40001_2021_613_MOESM2_ESM.docx-12-TMEM161B
Caption: identified SNP and Indel to investigate their genomic locations and variation information (Additional file **2**)  Additional file 2: Table S2. Raw molecular data
Genes (50): ARHGEF37, GLRA1, PCDHGA10, FAM13B, FEM1C, SLC36A3, SLC36A2, DCTN4, P4HA2, MEGF10, FSTL4, HAVCR1, SLCO6A1, ACSL6, SLF1, TIGD6, NDST1, PCDHA5, PCDHA10, PCDHGA1, SPARC, PCDHB11, SRA1, KIF20A, DMXL1, RBM22, DPYSL3, KIAA0825, FBXO38, PPP2R2B, BRD8, DELE1, SH3TC2, SRFBP1, DIAPH1, PCDHGC3, JADE2, FAT2, PCDHB3, PCDHGA6, PCDHA3, PCDHB4, GEMIN5, SLC12A2, PCDHGA8, ANKHD1, SLC22A4, MCC, PCDHGC5, PCDHGB2

Column: 40001_2021_613_MOESM2_ESM.docx-13-CYFIP2
Caption: identified SNP and Indel to investigate their genomic locations and variation information (Additional file **2**)  Additional file 2: Table S2. Raw molecular data
Genes (51): BAG6, NOP16, OR2B2, ZSCAN23, H4C1, LSM11, MOG, NSD1, HIVEP1, H1-5, KIAA0319, NKAPL, TRIM52, DSP, RNF44, TENM2, ATP10B, C2, ECI2, MUCL3, GNL1, RIPOR2, ZNF879, ZNF354B, HLA-E, DOK3, ZSCAN9, TTC1, OR2V1, GABRP, NUP153, CARMIL1, EXOC2, BTNL3, ZNF311, JARID2, ABCF1, TCF19, FOXI1, EHMT2, H3C6, GCNT2, VWA7, MYLIP, CSNK2B, N4BP3, H2BC17, SFTA2, F13A1, KCNMB1, MSH5

Column: 40001_2021_613_MOESM2_ESM.docx-14-NELFE
Caption: identified SNP and Indel to investigate their genomic locations and variation information (Additional file **2**)  Additional file 2: Table S2. Raw molecular data
Genes (45): MDN1, CPNE5, ZNF451, ARMC2, HLA-DRA, BEND3, SENP6, PPARD, IRAK1BP1, PTK7, RIMS1, DNAH8, TSBP1, PI16, MAPK14, DDX43, EYS, PRIM2, KLC4, COL12A1, MRAP2, BICRAL, HLA-DMA, EEF1A1, PPP2R5D, SYNCRIP, BMP5, TNXB, ADGRB3, FAM135A, PRICKLE4, TBCC, AGER, DST, IP6K3, FILIP1, PRDM1, TPBG, MMS22L, RAB44, TTK, APOBEC2, ZNF292, CRISP2, CNPY3

Column: 40001_2021_613_MOESM2_ESM.docx-15-FIG4
Caption: identified SNP and Indel to investigate their genomic locations and variation information (Additional file **2**)  Additional file 2: Table S2. Raw molecular data
Genes (44): ZBTB2, MYB, CEP85L, PHACTR2, AHI1, TBP, VNN2, DSE, REV3L, LPA, MTRF1L, MAP3K4, SLC22A2, FOXK1, TIAM2, PEX7, FBXO30, ENPP3, FNDC1, LFNG, AKAP12, EPB41L2, THBS2, IL20RA, ULBP1, SCAF8, SGK1, PRKAR1B, EIF2AK1, ADGB, MCM9, KIF25, DCPH1, ZC2HC1B, TNFAIP3, SLC29A4, RPS6KA2, FAM120B, TAGAP, FUCA2, ARFGEF3, PLAGL1, TTYH3, TSPYL1

Column: 40001_2021_613_MOESM2_ESM.docx-16-GRID2IP
Caption: identified SNP and Indel to investigate their genomic locations and variation information (Additional file **2**)  Additional file 2: Table S2. Raw molecular data
Genes (42): FZD1, NPSR1, POMZP3, GTF2IRD1, DDC, ZNF273, BZW2, DYNC1I1, ABCB1, METTL27, PKD1L1, PSPH, GCK, EPDR1, SLC25A13, KCTD7, MEOX2, SDHAF3, ZNF3, COL1A2, PHF14, ABCB5, TRRAP, ZKSCAN5, LAT2, COBL, NFE2L3, SNX10, CLDN12, PPIA, NPC1L1, IGFBP1, AHR, VKORC1L1, ASB4, POU6F2, PCLO, SAMD9, PEG10, PEX1, HOXA1, AEBP1

Column: 40001_2021_613_MOESM2_ESM.docx-17-TAF6
Caption: identified SNP and Indel to investigate their genomic locations and variation information (Additional file **2**)  Additional file 2: Table S2. Raw molecular data
Genes (50): LEP, ABCF2, DPP6, TNFRSF10D, PTPRN2, C8orf58, RP1L1, OR2A7, GALNTL5, SYPL1, PAXIP1, PCM1, PRAG1, PTPRZ1, LAMB1, CADPS2, TSGA13, MEPCE, FBXL13, TRIM56, HR, KIAA1549, ATXN7L1, DYNC2I1, TBXAS1, PRSS1, EPHA1, NRCAM, FHIP2B, CASP2, CREB3L2, CNOT7, HIPK2, PNPLA8, GRM8, DENND2A, STAG3, NOS3, WEE2, MUC17, GNB2, FDFT1, EXOC4, IRF5, BMP1, FEZF1, NUB1, LRRC17, CSMD1, ZC3HAV1

Column: 40001_2021_613_MOESM2_ESM.docx-18-TNFRSF10A
Caption: identified SNP and Indel to investigate their genomic locations and variation information (Additional file **2**)  Additional file 2: Table S2. Raw molecular data
Genes (50): ZFPM2, TEX15, UNC5D, LRRCC1, MTDH, RB1CC1, ZNF395, PENK, LACTB2, OSR2, GINS4, ZBTB10, SLC45A4, RAD21, TMEM65, TMEM67, ZFHX4, XKR9, KCNB2, FNTA, PKHD1L1, NUGGC, STK3, MROH6, PHF20L1, COL14A1, ASH2L, SLC20A2, PDE7A, RP1, TNFRSF11B, VPS13B, CDCA2, RBIS, RSPO2, TOX, OPRK1, FER1L6, ENTPD4, MCMDC2, DUSP4, WRN, DENND3, RGS22, PTK2B, PLAT, PLEC, UBR5, SLCO5A1, EIF3E

Column: 40001_2021_613_MOESM2_ESM.docx-19-PARP10
Caption: identified SNP and Indel to investigate their genomic locations and variation information (Additional file **2**)  Additional file 2: Table S2. Raw molecular data
Genes (46): BAG1, SMARCA2, RGP1, PIP5K1B, LURAP1L, KDM4C, KIF27, CDKN2B, IFNA17, FREM1, PARP10, DENND4C, MLLT3, TRMT10B, ADCK5, NOL6, SLC1A1, ENTREP1, SEMA4D, SPAG8, TLE4, TUT7, LINGO2, NUDT2, CD274, TOPORS, FRMD3, KIF24, ADAMTSL1, GPAA1, TMEM215, NFX1, B4GALT1, SPATA31D1, DAPK1, PIGO, PRUNE2, SYK, APTX, DNAJB5, TEK, ZDHHC21, SPMIP6, ROR2, BNC2, PLAA

Column: 40001_2021_613_MOESM2_ESM.docx-20-ASPN
Caption: identified SNP and Indel to investigate their genomic locations and variation information (Additional file **2**)  Additional file 2: Table S2. Raw molecular data
Genes (47): KYAT1, SH2D3C, CARD9, ALAD, PHF2, SNAPC4, TASOR2, SARDH, TNC, URM1, SHOC1, COL15A1, SLC31A1, EXOSC2, ZNF483, SEC16A, ZNF782, OR13C3, BRD3, SPTAN1, NUP214, FKBP15, CFAP77, NUP188, PRRC2B, PRPF4, PITRM1, PTGS1, PTPN3, MED27, CNTRL, ZNF462, KCNT1, PSMD5, TOR2A, CORO2A, HSDL2, HDHD3, IL2RA, POMT1, DDX31, PALM2AKAP2, CCDC180, NOTCH1, DYNC2I2, CACNA1B, ABL1

Column: 40001_2021_613_MOESM2_ESM.docx-21-TAF3
Caption: identified SNP and Indel to investigate their genomic locations and variation information (Additional file **2**)  Additional file 2: Table S2. Raw molecular data
Genes (42): PARD3, HNRNPF, ARID5B, OIT3, HNRNPH3, BICC1, KCNMA1, PGBD3, ZNF25, SEPHS1, DDX21, WDFY4, JCAD, MCU, ZFAND4, C10orf67, FAM170B, LYZL2, RHOBTB1, YME1L1, SEC24C, ARHGAP12, MYO3A, FAM171A1, PTCHD3, ZNF37A, SYNPO2L, EGR2, CSTF2T, SYT15, UNC5B, TET1, SEC61A2, FRMPD2, LRRTM3, HKDC1, CACNB2, KAT6B, ADAMTS14, ZMIZ1, OPN4, JMJD1C

Column: 40001_2021_613_MOESM2_ESM.docx-22-FAM35A
Caption: identified SNP and Indel to investigate their genomic locations and variation information (Additional file **2**)  Additional file 2: Table S2. Raw molecular data
Genes (50): PLCE1, ATRNL1, DEAF1, FBXL15, SYCE1, CYP2C8, TRIM22, DCHS1, DHX32, CUZD1, CIMAP1A, MOB2, RBM20, SHOC2, CYP17A1, KCNQ1, RAB11FIP2, PDCD11, LCOR, IFIT2, RRP12, KIF20B, GPAM, CFAP46, KRTAP5-2, MUC6, OR10A2, OR52H1, ABRAXAS2, OR51L1, SYT8, OR2D3, OR51A2, SORCS3, NUTM2A, GOT1, NFKB2, MKI67, CFAP43, DNMBP, OR56A5, TRIM8, SORCS1, OR51A4, CHUK, CTBP2, AFAP1L2, ZDHHC16, ABCC2, MMP26

Column: 40001_2021_613_MOESM2_ESM.docx-23-NLRP14
Caption: identified SNP and Indel to investigate their genomic locations and variation information (Additional file **2**)  Additional file 2: Table S2. Raw molecular data
Genes (51): KIAA1549L, FAM180B, TPH1, GTF2H1, PRDM11, NUCB2, OR10Q1, CNOT12, OLFML1, IGSF22, OR5P3, OR5D18, ACCSL, CD44, ZBED5, DDB2, CHST1, PPFIBP2, CAPRIN1, ZNF143, OR9Q1, PAX6, MTA2, MYRF, PTH, OR8H3, OR4D6, PDHX, INCENP, NAV2, TEAD1, DKK3, OVCH2, MICAL2, TMEM138, BTBD18, INSC, QSER1, MAPK8IP1, SDHAF2, AHNAK, VWCE, OR9Q2, SAXO4, SLC22A8, HNRNPUL2, OTOG, OR4A15, FNBP4, TRIM66, ZNF408

Column: 40001_2021_613_MOESM2_ESM.docx-24-RTN3
Caption: identified SNP and Indel to investigate their genomic locations and variation information (Additional file **2**)  Additional file 2: Table S2. Raw molecular data
Genes (51): PIWIL4, IGHMBP2, TMEM135, EXPH5, KAT5, DEUP1, MRE11, ARHGEF17, ATG2A, NUDT22, DYNC2H1, RCE1, TCIRG1, UVRAG, GDPD4, MYO7A, DSCAML1, DDX10, SHANK2, FAT3, TPCN2, SIK3, AASDHPPT, IL10RA, NAA40, TMPRSS13, GPR137, TRPC6, XRRA1, C2CD3, KRTAP5-8, DLG2, SF1, MMP3, GPR83, FDXACB1, MAML2, UBE4A, ATM, PPP6R3, KBTBD3, KMT2A, NCAM1, CWF19L2, SSH3, PDE2A, SYTL2, NPAT, RBM14, PITPNM1, PCNX3

Column: 40001_2021_613_MOESM2_ESM.docx-25-KMT2A
Caption: identified SNP and Indel to investigate their genomic locations and variation information (Additional file **2**)  Additional file 2: Table S2. Raw molecular data
Genes (48): PHLDB1, MCAM, FOXM1, SIAE, KMT2A, DUSP16, UBASH3B, ARHGAP32, ESAM, ADAMTS15, NLRX1, GUCY2C, LMO3, WNK1, RNF26, DCP1B, M6PR, ATF7IP, PLEKHG6, GRIN2B, A2M, VWA5A, PKNOX2, HYOU1, SLC37A4, SPSB2, EPS8, FOXRED1, C1S, ARHGEF12, FYRD1, KLRC3, PRDM10, ZBTB44, NTF3, KLRF1, DYRK4, SNX19, TULP3, LRP6, TAS2R19, PUS3, CD163L1, RPS25, HEBP1, CACNA1C, NCAPD2, C1RL

Column: 40001_2021_613_MOESM2_ESM.docx-26-PIK3C2G
Caption: identified SNP and Indel to investigate their genomic locations and variation information (Additional file **2**)  Additional file 2: Table S2. Raw molecular data
Genes (48): HDAC7, PRPF40B, PA2G4, ITGA7, NACA, CCDC59, CAPS2, NFE2, ATXN7L3B, FMNL3, KRT75, SLC4A8, BAZ2A, KRT71, DRC2, PRICKLE1, ZNF740, PAN2, AMIGO2, SLC38A4, OR6C75, AVPR1A, TROAP, GRIP1, KRT4, GPD1, RAB3IP, C12orf56, TIMELESS, PYROXD1, STK38L, KRT3, DDX11, LRIG3, ABCC9, MBD6, TBK1, TM7SF3, KRT85, SLCO1B3, DNAJC22, ANKRD52, LRRK2, NCKAP5L, SCAF11, NAV3, INTS13, CDK4

Column: 40001_2021_613_MOESM2_ESM.docx-27-LRRIQ1
Caption: identified SNP and Indel to investigate their genomic locations and variation information (Additional file **2**)  Additional file 2: Table S2. Raw molecular data
Genes (38): CFAP251, GIT2, NCOR2, GCN1, NOS1, TAOK3, RPLP0, DHX37, EP400, MED13L, TMEM132C, CIT, CORO1C, ACTR6, LUM, RFC5, ANO4, RNF10, ANAPC5, PUS1, MYBPC1, DNAH10, PLEKHG7, TMEM132D, SBNO1, FGD6, DCN, UTP20, SFSWAP, MMAB, HSP90B1, CAMKK2, PLXNC1, KSR2, CCER1, HECTD4, GALNT4, VSIG10

Column: 40001_2021_613_MOESM2_ESM.docx-28-GALNT9
Caption: identified SNP and Indel to investigate their genomic locations and variation information (Additional file **2**)  Additional file 2: Table S2. Raw molecular data
Genes (45): ZNF891, MTMR6, IL17D, TPTE2, ZFHX2, ACIN1, EDDM3B, ZNF268, PCDH17, STK24, OR4K14, VWA8, MMP14, LCP1, SMAD9, C14orf93, CHAMP1, BRCA2, XPO4, MYH6, CPAP, CCDC70, NAXD, LIG4, OR4K13, RFC3, LMO7, METTL21C, ABCC4, AKAP11, ERICH6B, ANKLE2, MTUS2, TRIM13, CBY2, OR10G3, CHD8, LRTM3, PXMP2, REC8, CSNK1A1L, SACS, RBM26, NGDN, ATP7B

Column: 40001_2021_613_MOESM2_ESM.docx-29-NOP9
Caption: identified SNP and Indel to investigate their genomic locations and variation information (Additional file **2**)  Additional file 2: Table S2. Raw molecular data
Genes (45): RIN3, INF2, DICER1, LTBP2, SLC8A3, NRXN3, ARID4A, CHGA, BTBD7, ATG14, RPS6KL1, AHNAK2, RBM25, SETD3, AKAP6, KTN1, TTLL5, WDHD1, ANGEL1, EXOC5, NUMB, SIX4, SMOC1, UNC79, PTPN21, FSCB, RPS6KA5, KIAA0586, DDX24, PPP2R5C, PGF, SYNE2, FNTB, DACT1, RTL1, TMX1, TEDC1, SAMD4A, TGFB3, BEGAIN, CCDC88C, ADCY4, CDC42BPB, C14orf180, KLHL28

Column: 40001_2021_613_MOESM2_ESM.docx-30-LOC440243
Caption: identified SNP and Indel to investigate their genomic locations and variation information (Additional file **2**)  Additional file 2: Table S2. Raw molecular data
Genes (48): TTBK2, CDAN1, FMN1, DUOX2, MYO5C, SPRED1, DMXL2, VPS13C, UNC13C, SLC12A1, HERC1, MGA, CHRNA7, MAPK6, RPUSD2, GNB5, TRPM7, GLCE, FAN1, DENND4A, TGM7, TUBGCP4, KNL1, RYR3, ARHGAP11A, MTMR10, PDIA3, SEMA6D, ANP32A, TP53BP1, NUTM1, TLN2, PGBD4, SLTM, STARD9, THBS1, DNAAF4, GOLGA8J, APBA2, ICE2, RPAP1, HDC, ANKDD1A, SHC4, PPIP5K1, UBAP1L, TCF12, ZNF106

Column: 40001_2021_613_MOESM2_ESM.docx-31-TLE3
Caption: identified SNP and Indel to investigate their genomic locations and variation information (Additional file **2**)  Additional file 2: Table S2. Raw molecular data
Genes (50): SV2B, ARID3B, PEAK1, CRAMP1, PDXDC1, RHBDF1, TARS3, NTAN1, CLEC16A, BBS4, AGBL1, FAHD1, LMF1, ANKS4B, ATXN2L, KNOP1, MARF1, GRIN2A, SRRM2, SEMA7A, MAN2A2, TNRC6A, KATNIP, CREBBP, MEF2A, CSPG4, CIITA, SEC14L5, MMP25, TUFM, MRPL28, CACNG3, RBBP6, ADCY9, SCNN1G, LRRC49, UBL7, PKMYT1, PPCDC, RASGRF1, HMOX2, GP2, TMC7, TBC1D2B, SNX29, GOLGA6L4, IFT140, WHAMM, CHTF18, E4F1

Column: 40001_2021_613_MOESM2_ESM.docx-32-SH2B1
Caption: identified SNP and Indel to investigate their genomic locations and variation information (Additional file **2**)  Additional file 2: Table S2. Raw molecular data
Genes (53): EXOC3L1, MBTPS1, CX3CL1, SRCAP, FCSK, ITGAL, SALL1, KIAA0513, ZNF267, VAT1L, E2F4, DOC2A, PDPR, MAPK3, HSDL1, CLEC18A, PRSS54, HSD3B7, KIF22, CARMIL2, CMTR2, ADGRG3, SLC7A6OS, ATMIN, ABCC11, PKD1L2, CTRB2, CNOT1, CMTM3, NLRC5, ZNF768, MTSS2, KCNG4, CHST5, HYDIN, TLCD3B, ALDOA, ITFG1, PHLPP2, CALB2, CDH16, HSF4, SLC7A6, VPS4A, KIFC3, ADAMTS18, DNAAF1, POLR2C, BCKDK, TOX3, ZFHX3, CD19, DOK4

Column: 40001_2021_613_MOESM2_ESM.docx-33-ZCCHC14
Caption: identified SNP and Indel to investigate their genomic locations and variation information (Additional file **2**)  Additional file 2: Table S2. Raw molecular data
Genes (46): WSCD1, DNAH2, KDM6B, LIAT1, MYH10, ELP5, RPA1, CTU2, TRPV1, PIEZO1, FOXN1, USP6, SACK1G, C17orf100, BORCS6, ARHGAP44, PRPF8, SEBOX, MYH4, ZNF469, TXNDC17, PITPNM3, TRPV2, KIAA0753, PELP1, BANP, NLRP1, ABR, ZMYND15, RAP1GAP2, SMG6, RAI1, MYH1, BCL6B, FBXW10, TMEM102, CHD3, SREBF1, CLUH, MYO15A, DNAH9, SERPINF1, SLC52A1, MPRIP, GUCY2D, MYH2

Column: 40001_2021_613_MOESM2_ESM.docx-34-FOXN1
Caption: identified SNP and Indel to investigate their genomic locations and variation information (Additional file **2**)  Additional file 2: Table S2. Raw molecular data
Genes (50): TMEM132E, G6PC1, CACNA1G, DDX42, AXIN2, PROCA1, SCN4A, NUFIP2, MBTD1, RGS9, SEZ6, STAT3, TTLL6, ADAP2, VAT1, STAT5A, DCAF7, HROB, GPATCH8, OR4D1, SUPT6H, PPM1D, ERN1, UTP18, KRT14, TUBD1, KRTAP9-9, WFIKKN2, BRIP1, FNDC8, SMG8, SLFN13, KRTAP4-3, ABCA6, ATAD5, SLFN12L, TADA2A, FMNL1, GAS2L2, KCNH6, AMZ2, KRT34, BLTP2, GHDC, VEZF1, COL1A1, SPAG5, POLG2, LRRC37A3, CPD

Column: 40001_2021_613_MOESM2_ESM.docx-35-TTYH2
Caption: identified SNP and Indel to investigate their genomic locations and variation information (Additional file **2**)  Additional file 2: Table S2. Raw molecular data
Genes (47): HRH4, ALPK2, NDC80, GAA, CCDC40, DTNA, SMCHD1, LAMA3, ARK2N, EIF4A3, GRIN2C, UNK, LAMA1, MOCOS, DSC2, SETBP1, ZNF397, FDXR, OGFOD3, NPC1, NARS1, TXNDC2, PPP1R27, CARD14, ASXL3, DNAH17, ARMC7, RNF213, EPG5, SLC38A10, CBX8, GAREM1, ZNF396, CDH20, ZSCAN30, CCDC57, ANKRD29, DSG1, SERPINB5, DSC1, DSG3, ZBTB7C, QRICH2, RHBDF2, PHLPP1, USP36, MIB1

Column: 40001_2021_613_MOESM2_ESM.docx-36-CCDC102B
Caption: identified SNP and Indel to investigate their genomic locations and variation information (Additional file **2**)  Additional file 2: Table S2. Raw molecular data
Genes (43): CNDP1, ANGPTL4, MUC16, RAD23A, ZNF563, TIMM44, CHERP, ZNF433, PLK5, PNPLA6, ZNF266, CREB3L3, HDGFL2, RTTN, INSR, SYCE2, ZNF561, TSHZ1, NIBAN3, CD226, MYO9B, ZNF699, NANOS3, HOOK2, SAFB, RAVER1, EEF2, NDUFA11, KDM4B, NFIX, PLVAP, ADAMTS10, PRR22, DNMT1, VAV1, SLC44A2, SAFB2, PTPRS, SMARCA4, XAB2, SUGP2, DOCK6, IL27RA

Column: 40001_2021_613_MOESM2_ESM.docx-37-TM6SF2
Caption: identified SNP and Indel to investigate their genomic locations and variation information (Additional file **2**)  Additional file 2: Table S2. Raw molecular data
Genes (43): ZNF793, GATAD2A, CYP2A13, ZNF91, ZNF792, CEP89, MEGF8, RYR1, ZNF90, PLD3, ZNF430, ZNF568, ZNF506, WDR87, NUMBL, PAK4, TSHZ3, LSM14A, KMT2B, ZNF626, C19orf33, ZNF382, ZNF829, ZNF540, LRFN1, ZNF585A, PLEKHG2, ZNF492, ZNF729, GARRE1, ZNF571, GGN, ZNF420, ZNF100, ZNF714, ATP1A3, KIRREL2, CD79A, PPP1R14A, ZNF737, DMKN, CCER2, SPRED3

Column: 40001_2021_613_MOESM2_ESM.docx-38-LIPE
Caption: identified SNP and Indel to investigate their genomic locations and variation information (Additional file **2**)  Additional file 2: Table S2. Raw molecular data
Genes (45): MYH14, KCNN4, ZNF296, RPL18, CLPTM1, NR1H2, ZNF230, ZNF836, PSG8, ZNF468, CNOT3, CXCL17, KCNJ14, ZNF766, VRK3, SNRPD2, C19orf84, QPCTL, RSPH6A, ZNF578, CCDC61, ZNF677, HRC, DHX34, BICRA, TMEM150B, ZNF765, SHANK1, ZNF114, ZNF816, ATF5, VSIG10L, LILRA2, SLC1A5, POLR1G, MEIS3, ZNF347, HSPBP1, ZNF473, NAPSA, SYMPK, DMPK, TMC4, GP6, SPHK2

Column: 40001_2021_613_MOESM2_ESM.docx-39-FAM71E2
Caption: identified SNP and Indel to investigate their genomic locations and variation information (Additional file **2**)  Additional file 2: Table S2. Raw molecular data
Genes (49): CPNE1, ZNF460, ZNF470, ZNF776, SNPH, FLRT3, ZNF814, NLRP8, LRRN4, ERGIC3, EBF4, ZNF132, SACK1D, CPXM1, DEFB126, SNX5, NCOA6, DLGAP4, PLCB4, DDRGK1, MYH7B, CST9, TOP1, ADAM33, CRNKL1, TM9SF4, RBM39, ZNF772, SLC27A5, CST1, PEG3, ASXL1, CDC25B, MMP24, ZNF8, RALGAPA2, PTPRT, GZF1, PCNA, NINL, ZNF446, NOP56, CEP250, SBK3, BPI, PAK5, ZNF587B, FASTKD5, SIRPA

Column: 40001_2021_613_MOESM2_ESM.docx-40-SRSF6
Caption: identified SNP and Indel to investigate their genomic locations and variation information (Additional file **2**)  Additional file 2: Table S2. Raw molecular data
Genes (51): TMPRSS15, KRTAP19-6, KRTAP12-3, SLC13A3, NFATC2, ZNF512B, RIPOR3, SEZ6L, CLTCL1, DDX27, SLC25A1, ZBTB21, CSE1L, HELZ2, PREX1, SIM2, SLC5A3, USP25, SLC19A1, ZFP64, LIPI, ZNF831, ZNF217, HSPA13, PCK1, GGT5, ZNF334, RAB36, DOP1B, DRICH1, MICAL3, ZMYND8, MYT1, ADA2, CTSA, PIGT, SON, SEMG2, IFNAR1, PTGIS, APP, RNF114, COL6A2, SLC35H1, SYCP2, MED15, ADRM1, NEURL2, ACOT8, ADAMTS1, MYO18B

Column: 40001_2021_613_MOESM2_ESM.docx-41-CRYBA4
Caption: identified SNP and Indel to investigate their genomic locations and variation information (Additional file **2**)  Additional file 2: Table S2. Raw molecular data
Genes (49): CBX7, CDKL5, SHROOM2, NAGA, SMC1B, KCNJ4, TUBGCP6, MAP3K15, AMELX, SREBF2, TRIOBP, RBBP7, CACNA1I, ARSF, FAM47A, DEPDC5, APOL5, IL1RAPL1, ARSD, SHANK3, EWSR1, EFCAB6, PDK3, CHEK2, PRR14L, WWC3, ZRSR2, SMDT1, SLC25A17, TCF20, ACO2, INPP5J, SCML2, CFAP47, SCUBE1, PES1, TBC1D22A, RPS6KA3, BRD1, SF3A1, SLC25A6, MEI1, NHS, TXLNG, ZBED4, EP300, GRAP2, LIMK2, WNT7B
